Source: Rummagene, which extracts columns of genes from supplementary tables. Genes are given as human symbols even where the study used another organism, and not in the table's order.

Genes (18): CYP1A1, CYP1A2, CYP1B1, CYP2A6, CYP2B6, CYP2C18, CYP2C19, CYP2C8, CYP2C9, CYP2D6, CYP2E1, CYP2J2, CYP3A4, CYP3A5, CYP3A7, CYP4A11, CYP4F12, CYP4F2
Column: ijms-26-10177.nxml-Table_1-Unnamed_0

Paper: PMC12564180
